Gene lists read by software from the paper's tables and supplementary files (Rummagene). Names were converted to human gene symbols, whatever the organism studied; row order is not kept.

Genes (9): AGBL1 CHRM3 DBX2 IHO1 MTUS2 STAG3 TNNI2 ZIC1 ZNF541
Column: JHE2021-2105176.nxml--Gene
Caption: CHRM3, ZNF541, AGBL1, TNNI2, MTUS2, CCDC36, and STAG3 were the top 10 upregulated DEGs (**Table 3**)  The top 10 up-regulated DEGs in chemo-insensitive tissues compared to chemo-sensitive tissuesAC008763.3DBX2ZIC1CHRM3ZNF541AGBL1TNNI2MTUS2CCDC36STAG3

Paper: PMC8492269
